Source: Rummagene, which extracts columns of genes from supplementary tables. Genes are given as human symbols even where the study used another organism, and not in the table's order.

Genes (7): CRP, CS, IL18, IL1B, IL6, LBP, UBN1
Column: main.nxml--Unnamed_0
Caption: and the cytokines and APP in BALF and serum are detailed in Table 2, **Table 3**  Details of correlations using Spearman’s ρ correlation coefficient between cytokines and acute phase proteins in serum, lung virus titres (VT), neutrophil (neutro) infiltration in broncho-alveolar lavage fluid and clinical score (CS)IFN-αIL-6IL-1TNF-αIFN-γIL-18IL-12HGCRPLBPVTNeutroCS

Paper: PMC7129392
